Source: Rummagene, which extracts columns of genes from supplementary tables. Genes are given as human symbols even where the study used another organism, and not in the table's order.

Genes (5): GDF15, MAPT, NGFR, PDGFB, SPP1
Column: 41598_2025_94517_MOESM1_ESM.pdf-4-Gene

Paper: PMC11933703
